Paper: PMC10187439
Gene lists read by software from the paper's tables and supplementary files (Rummagene). Names were converted to human gene symbols, whatever the organism studied; row order is not kept.

Column: media-1.xlsx-Table_S5-Table_S5_Signal_level_colocalization_results_for_statistically_significant_genes_from_the_cross-tissue_TWAS; media-1.xlsx-Table_S5-Unnamed_2
Caption: details about the study cohorts are described in detail in Kachuri et al. and **Table S1**
Genes (47): SIX5, RCAN3, HABP4, RUVBL1, BET1L, FUT2, HNF1B, IFT80, SLC45A3, PBXIP1, CCNA2, ZNF704, ZKSCAN3, MMP7, A2M, H1-5, TRIM27, SLC35D2, ADD3, MAFF, TERT, OTX1, TRIM59, GDF7, ZNF367, MYOCD, SUDS3, NAA16, MTRF1, PMVK, DMWD, PHF19, PSMD5, ZBTB38, NKX3-1, RAB29, TRAF1, KCNN3, EEFSEC, EXOSC9, EMSY, NUCKS1, KPNA4, H2BC15, SMC4, CLPTM1L, SIDT1

Column: nihpp-2023.05.04.23289526v1.nxml--Ensembl_gene_ID
Caption: from the cross-tissue TWAS, locus-level results identified 50 genes with strong evidence of colocalization (**Table 2**)  Gene level colocalization results for significant genes from the cross-tissue transcriptome-wide association study*NUCKS1RAB29RCAN3KCNN3SLC45A3PMVKPBXIP1RP11-307C12.13OTX1GDF7IFT80SIDT1SMC4EEFSECRUVBL1ZBTB38KPNA4TRIM59EXOSC9CCNA2CLPTM1LTERTHIST1H1BZKSCAN3TRIM27HIST1H2BNHCP5BZNF704NKX3-1TRAF1PSMD5PHF19HABP4SLC35D2ZNF367ADD3RP11-182L21.6MMP7EMSYBET1LSUDS3A2MNAA16RP11-327J17.2MYOCDHNF1BFUT2SIX5DMWDMAFF
Genes (43): MAFF, MMP7, PBXIP1, PHF19, TRIM59, SUDS3, SLC35D2, H1-5, HABP4, TRAF1, RAB29, ADD3, PMVK, TRIM27, ZBTB38, ZNF704, BET1L, NUCKS1, SIX5, ZNF367, DMWD, EMSY, CLPTM1L, OTX1, TERT, RUVBL1, KCNN3, IFT80, SMC4, PSMD5, KPNA4, NKX3-1, MYOCD, SLC45A3, FUT2, SIDT1, A2M, HNF1B, RCAN3, GDF7, NAA16, EEFSEC, ZKSCAN3
